Paper: PMC4724083
Gene lists read by software from the paper's tables and supplementary files (Rummagene). Names were converted to human gene symbols, whatever the organism studied; row order is not kept.

Column: 12864_2016_2395_MOESM2_ESM.xlsx-fluidigm_PCR_perimer_sequences-Gene_symbol
Genes (20): GPX3, CD274, YBX3, MIOX, NPM2, CRLF2, GPR37, YWHAZ, CA1, SLC25A21, TMEM98, WDR35, MYD88, RPL32, SLAMF8, CLEC12B, FAM151B, CD59, EFHC1, LRP6

Column: 12864_2016_2395_MOESM9_ESM.xlsx-RNA-seq_and_qPCR_results_joined-Unnamed_1
Genes (18): CRLF2, CLEC12B, MYD88, FAM151B, CD59, GPR37, CA1, EFHC1, SLC25A21, NPM2, WDR35, LRP6, CD274, SLAMF8, TMEM98, GPX3, MIOX, YBX3

Column: 12864_2016_2395_MOESM11_ESM.xlsx-WGCNA_modules_highly_associated-geneSymbol
Genes (856): FBXO22, ANKRD23, PAM, NDUFB5, RPS27, CRTAM, LYSMD4, BRK1, MDC1, RNF44, RRN3, EIF3I, CEP57L1, THG1L, SAMD4A, CELSR3, KLHDC4, CHCHD5, ERCC3, CD1D, DDX49, TMEM220, TMED1, BIN2, XPO4, YOD1, ABCF1, INTS14, MB21D2, CHTF18, MKKS, NARS2, SNX29, LCN2, C19orf47, ARHGEF11, SUSD3, CRLF2, ING3, TMEM273, MIEN1, IRS1, AMDHD1, TNFSF18, ASAP2, DEGS1, SLC2A8, MSMO1, FGF11, SNCB, NEK3, XRCC6, SERPINB8, CRYBG3, CLEC12B, MTCP1, CSAD, TSLIG1, ZNF678, ATP6V1H, ERG, CDH1, ACVR1, CREB3L2, FAM234B, TAF6L, MRNIP, DPP9, SERPINB1, ZBED11, DNAL4, C1R, ANKRA2, FCRL4, CCNJ, EIF2B2, RUFY3, DNAJB13, PSMD5, AVEN, GNA12, SMAD2, ITGAD, HRH2, ERP29, ANKH, DENND10, HERC3, UBE2Q1, SERINC4, ATL2, MMD, NDUFAF6, TMEM98, LCAT, CERS6, CLIP2, TEX10, RND3, CYP2U1, ZNF75D, ACER2, CEP83, GTSF1, ZNF668, B3GNT4, KATNBL1, BLVRA, CDK20, FGD3, BLOC1S2, PHC1, MT-ND4, CHIT1, GTF2A2, CISD2, MGAT5, MAMSTR, DCAF10, UNC13B, TDRD1, KLHL2, SRD5A1, NAP1L5, PJA1, GCLC, ZSCAN2, GALC, CYP27B1, RNFT2, FBRSL1, TEX2, YY2, SLC15A1, TCF19, ZNF711, PSORS1C2, TMEM254, CAPZB, CDON, TATDN1, ZFP36L1, COMMD1, MAP2K1, CDC50B, C2orf66, KANSL1L, RET, LRIG2, SLC25A35, CYB5D2, AMBN, ZNF197, KRT10, TTYH1, RIN1, TMEM14A, TIMP1, TXNL4A, C4A, PSMB3, NUDT18, SEC23IP, TNFRSF21, CDC42EP4, PRPS2, CMPK1, PBX3, COA3, POGLUT2, ABHD6, MPHOSPH9, GNG10, NFKBIB, CCL24, HOMER1, OCA2, RND1, VAMP1, NLRP6, DTWD1, RRAS, MAVS, SNRPA, TMEM165, METTL8, PEX12, CEP85, JUP, MRM3, TRIM13, MTHFSD, SLC17A5, ALOX5, VPREB1, TPK1, SASH3, MRAS, LMBRD1, FAM117B, TRAF3IP3, RAB22A, PSMB1, TGFBR3, CDKN2A, ELP1, ABRAXAS1, AIG1, ZC3H7A, PCDHGA6, SLC41A1, TTC9C, PDE9A, CNOT3, CASP12, NUBP1, MCF2L, TMEM184C, SLC25A19, ATP6V1F, APBA3, SAE1, ZPBP2, TPST1, C9orf40, GSE1, DDX55, ODF2L, ACSL4, ZNF451, NECTIN1, CD59, NEURL2, PGAM5, XCR1, SBSPON, SPATA7, FAM131A, RNASE6, ZNF175, C1orf53, EPDR1, PHEX, PDK2, ISOC1, OAT, ACSL3, ENTPD4, ARPC5L, MCMBP, TIGD7, ABI3, C19orf12, LMAN2, PARP16, LAMTOR2, MOGAT2, RANBP17, MAGOH, CNTLN, METTL14, SDC2, UBE2Z, FBXL20, CREB3L4, ITGB4, GPRIN3, UNC50, COPG2, KCNE3, MAP10, CFL2, ZBTB18, SLC6A12, MRPL38, MT-ND5, UBC, CNOT8, HDAC9, PTPN9, YEATS2, YKT6, TNPO2, CHRNB1, RPL7, SEMA4A, PIKFYVE, KDM8, BPNT1, DNAJC16, AKAP3, ADGRE2, RPL18, USP7, FASTKD2, TSPO, PLEKHA7, CILK1, NPEPL1, CDKAL1, NCF1, RPS6KA5, UBE2D2, GAPT, TAF12, PDAP1, MPV17L2, FCRL3, GRM2, FXR2, TRDMT1, KIF1B, VPS53, SIGLEC5, TOP2B, CDCA7L, SH3BP5, PGP, TMEM70, LRP11, PIM2, RPGR, SLCO3A1, RASAL3, MCFD2, CCDC90B, EVL, KNSTRN, MMP14, KBTBD2, INTS5, DOLK, LAT, NCSTN, STAP1, CLCN3, TNIP1, GPR162, LSM5, WDR35, DCAF17, ADAMTS15, TTC5, ZC2HC1A, BCL7A, IL7, LDLRAD3, FBXO3, JMJD1C, HHIPL2, FAM151B, TRPM2, RNF139, RAPGEF4, SNX24, TMEM186, CAMKK2, GK, N4BP3, EBAG9, ZNF701, TMX4, JMJD4, EXOG, LIPE, ARHGEF19, PIGX, CYP51A1, CCDC30, BCOR, ELK1, GTF3C6, GBA2, PNP, NCOR1, REPS2, MAB21L4, SNX9, EMG1, POGK, PPIL1, LENG9, RALGPS2, VRK2, ADCY3, DNAJA3, FBN2, MED7, SELENBP1, LETM2, ZNF852, WDR41, ZKSCAN8, RCAN3, CHI3L2, TFB1M, BAIAP2, NEDD4L, EXTL2, PDCD4, RPS6KA1, H2AC12, GPC1, SLC39A3, PCDHGA9, INSIG1, EPC1, IL7R, ADGRL1, ANGPT2, ANKRD37, TMEM140, NOCT, GTF2B, CELA2A, WDR6, TIAM1, CPD, PABIR1, ARSG, GPR15, RETREG1, GHDC, URM1, C5AR2, ALDH4A1, N4BP2, NCR3, LPCAT3, CR1, TLNRD1, PRR13, MRPL9, BSG, CFB, BCL10, NBEAL1, PCDHGB2, LRP10, CDC25B, SULT1C4, CDH4, HUS1, CLCF1, ALKBH8, APBB2, DEAF1, RYR1, GIPC2, SMAD4, PRMT9, HIP1, HROB, STYXL1, GLUL, CLCA2, FAM219B, B3GALNT1, MEF2C, ZMYM5, PRPF38A, TOX, GGNBP2, SEC61B, CYP2D6, ZGLP1, CAMSAP2, RIPK1, TSPOAP1, CDS2, GRK7, EXT2, LST1, GTF2I, PALM3, TRPT1, NPLOC4, FUCA2, CCDC63, KCTD14, AOC2, PIK3CB, CEP19, SMIM11, FST, MMP8, TXNIP, UCHL1, RETN, PSEN2, FASN, SNRNP35, ZSWIM9, ZNF75A, GID8, MED30, JADE3, COL19A1, ERCC6, SLC35B3, ZNF395, AOC1, PRDM11, GNL1, EEA1, RTRAF, TICAM1, ZNF79, AHNAK, CD3E, NFIL3, TGFB3, BTRC, PCDHGA5, MAPK3, NDUFB2, FITM2, SMS, LYRM1, COQ5, RAPGEF5, IFT54, TMEM126A, MTRF1, CCDC47, DNMT3B, COA5, KLF9, STARD5, GSTA4, RNF152, MGAT2, DSC2, ARMC5, IGFBP2, MEAF6, MEIOC, FAM91A1, HINFP, SLC8B1, SQLE, PRADC1, APEX2, SMC6, GINS4, LRP6, TTC13, NFE2L3, DUT, PFAS, CACTIN, MPEG1, GLO1, SMIM14, TNFAIP1, RFFL, FCMR, CREB3L1, LMO2, SERTAD3, TNFSF11, FZD6, ATOSA, RBM45, ZPBP, DDX18, ARPC1A, STARD3NL, CPSF3, CLCN4, MYO5A, DOLPP1, GTF2H5, HIPK3, MTFR1, PRMT5, HACL1, GDPD1, OTUD7B, FBXL17, NCOA7, B3GLCT, DNAJA4, TMEM158, SGTB, ZNF280D, PFDN4, GADD45G, ERLEC1, MYO1C, TRAK1, CCHCR1, PLPP6, ZBTB2, SNX5, KANSL1, KAT2A, MRPL32, ZNF606, GRHL1, APH1B, THBD, CGA, CRTAP, HFM1, ACAT2, SYT9, FAM217B, HOXB3, PSMD7, OXCT1, DTX1, ACO1, SSH2, KIF2C, PRKACA, SLMAP, STK24, PLA2G12A, RAP1GAP2, VMA21, PCDHGA10, SH3BP2, SGPL1, DESI2, FRRS1, PDE6D, SGPP2, MEDAG, INPP4A, PTEN, ALOX5AP, MBIP, CMBL, CEBPB, CCSAP, OXA1L, METAP1D, ALDH5A1, MSH3, ATG3, AGO4, ARSA, TTC7A, KSR1, GTPBP1, DFFB, HEBP1, FYTTD1, PVRIG, G6PC3, TP53INP1, LETM1, CDC42EP2, MAT2B, CLP1, ARL10, WNT2B, SOWAHD, DOCK9, ELOVL6, ITM2B, LRIG1, ANAPC11, TLR6, CNIH3, PPME1, SDR42E1, IL2RA, SNX14, RSPH3, TMEM171, TAF4, SERPINB10, COL9A2, LYSMD2, ELK3, MTRFR, TMEM38B, SLC12A2, PACSIN2, RANGRF, ACOT9, SART3, CTSD, MRPS28, C1QTNF4, PGLYRP1, DCTN1, PRKD3, CNGA4, TGFBR1, PCGF2, KIF1A, PLCB1, SMAP2, TRMT10C, PLOD3, PACC1, PRDX1, DUSP16, SLC6A20, KMT2A, PTTG1IP, WHAMM, MRPL16, TMEM268, ZC3H6, AP4B1, SYAP1, SLC39A7, CACNA1I, NME8, KYAT1, ANKRD9, ZNF7, ARPC1B, MRPL51, DNAI4, RPAP2, GPRASP2, SLC35D1, ZSCAN31, SWI5, CWF19L1, MYBPC1, SPINT2, TRMT61B, HIBADH, NRIP3, SHB, EDN3, PRSS8, SMAD9, MLH3, IL2RG, ECHDC3, TRAIP, AMZ2, ATPAF2, RBMX2, BSDC1, SLC41A3, RAB37, RMI2, IGSF5, CFAP36, TEN1, GLA, EIF2AK3, C1orf21, HSF2BP, BTBD19, MAML1, MED21, SH2D2A, SNX11, SPRYD7, COMMD7, MAP3K1, ATG14, DNASE1L2, PIK3CA, SCNN1A, ZNF236, TECR, AKTIP, PAAF1, NIPSNAP3A, RWDD2A, ST6GALNAC2, TOMM40, HEXB, AHCTF1, CD9, S100PBP, HYOU1, P2RX4, SSBP4, MMP19, SLC25A20, CASP6, GMPR, FADS2, FADS1, CEP68, CCDC146, HTRA3, OSMR, ACTR3B, PAQR4, GNLY, PGM3, ST7L, CRHBP, TRIM36, PPP1R3D, ANG, TRIM44, AK7, IKBIP, PGBD1, ABHD1, KCMF1, TMEM53, CPT1A, CDKN1B, SHLD2, IL1R2, CSDE1, DOK2, TTLL1, BKGD, NDUFB3, STARD7, ANAPC10, ADAMTS9, ADRB2, TTLL5, PPP1R3E, TBCE, IL15, SLC26A8, FOXO1, SLC12A4, FCRL6, CD53, PEX1, HAUS7, OGFRL1, ARF6, PMEPA1, AMBRA1, EIPR1, MAP1B, TC2N, VXN, TCEANC2, HECTD3, PIGM, UCP3, PYCR1, NR3C1, GINM1, PBX4, CRTC1, MVK, ATP6V1G3, ZFP92, GPR55, TCTN3, CSDC2, SPINK7, ADAM28, MRPL3, ATP6V1D
